Source: Rummagene, which extracts columns of genes from supplementary tables. Genes are given as human symbols even where the study used another organism, and not in the table's order.

Genes (19): ADH1A ARF1 ARF4 COG8 IDH1 NAP1L3 NOP58 NR4A2 PABPC1 PDSS1 RPL10 RPL13A RPL28 RPL3 RPL5 RPS20 RPS3 TRIM24 USO1
Column: media-1.pdf-3-DHH1
Caption: cellular protein synthesis. The detailed functions of the tested mRNA transcripts are summarized in **Supplemental Table 1**

Paper: PMC10245857
